Source: Rummagene, which extracts columns of genes from supplementary tables. Genes are given as human symbols even where the study used another organism, and not in the table's order.

Genes (1559): ANKRD12, EIF3G, STX3, SFXN5, MPZL1, ZNF583, TBC1D8B, ZNF70, ZNF32, ZNF57, ZNF234, MBOAT7, STOML1, CD276, USP21, DIS3L, SLC37A2, PSMC4, HECW2, CD2BP2, DLG4, ORC1, NOS1AP, GGT5, MAU2, ZNF223, BBX, HACL2, NHSL2, ZNF436, DNASE1L1, MARCKS, TMED5, AKAP12, TGFB1, NSUN4, GAB1, PRKDC, STARD7, KRT7, ENAH, SRBD1, SLC39A7, FRS3, SCAF11, HECW1, TMEM53, SLC9A7, PCYOX1, SPN, NAGA, TRAF4, CFAP44, GPR37, POU2F2, DDX46, C2orf72, GBF1, TTI2, HSPA6, ZNF426, ELFN2, ARSG, PSME3IP1, RIN1, TANK, LARGE1, TMEM267, AP3S2, TERT, MATCAP1, DCLK2, SDAD1, SLC35E4, CILK1, CLPTM1L, NUDT2, AMER1, PCED1A, ZNF543, CYB5R5, CLDN3, TRIM11, NCOA1, DALRD3, COL4A2, CARD8, RAB40A, LMO4, CDCA5, LRIG3, ST6GALNAC4, RASA4, TRABD, SLC29A3, TENT4A, CNDP2, CASP2, SMAP1, TLR6, DLG3, ARVCF, PRADC1, GLCCI1, PEF1, GIPR, TAP2, GEMIN8, MAP3K20, PXYLP1, SMARCD3, FEZF1, PURB, EIPR1, CCDC9B, ATF7-NPFF, SLC1A5, DHRS7B, ATXN7L2, ENTPD4, DDR1, HAUS6, ZNF567, ARMH4, KDM4B, NCAPH2, CSF1, DUSP1, EOLA1, LGALS3, BTN3A1, ATP6V0E2, DIPK1A, SOS2, CCDC186, DEPDC1B, CEP128, NRSN2, FAM47E-STBD1, NOD1, ARHGAP40, KIF14, TOMM6, GRB10, PHETA2, COMMD10, PANX2, INTS7, PADI3, GATAD1, BRICD5, HHEX, WDR47, UBE2L3, THADA, CTBP2, COG7, PSME4, FBXL4, TMEM175, MEAK7, ARRB1, ZCCHC2, EXT1, AASDH, ATG16L1, FLYWCH1, ESPL1, SMIM13, CST2, POGLUT3, ITPKA, UBE2Z, ZNF415, YAE1, RTP4, KLHL20, BPGM, CUEDC2, TP53I3, TBC1D5, CACFD1, TUBG1, PISD, CCDC50, RAPH1, TMEM216, GNG2, KICS2, WHRN, APOL2, SH2D3A, ARRDC4, MYLIP, LONRF3, EVPL, RGPD8, IL17D, MUC4, SHROOM4, TSPAN12, CLN3, EVI5, NR1D2, PYROXD2, RPS6KL1, NRG2, B3GALT5, TFEB, ELK3, DNMT3A, PRDM1, ZNF888, COL7A1, BBOF1, SLC1A1, CHCHD4, NCDN, TEKTIP1, HAS2, MLH1, LYST, ABCG1, CCDC97, PGS1, SLC35A5, POLE3, XPNPEP3, MREG, SERPINE1, LRRC20, RABIF, SLC38A1, WFS1, BNIP3, OLFML2B, RAP2C, CDC23, CDCA8, PAF1, SERTAD4, NUPR1, TMUB2, FBXO4, TVP23C-CDRT4, FNDC3B, MXD3, ACSF2, FBXO17, ZFP28, LCAT, C2CD4C, SMARCE1, CKAP2L, CDC25C, IL13RA1, NGFR, SCNN1A, CAMK1D, TCEAL9, TRIM26, EPC2, SUPT7L, ARIH1, MTRFR, TOR2A, AOPEP, TBC1D22B, PYGL, ANKRD29, ABCF1, TNFRSF18, SLC30A4, TRAF3IP3, JPH1, VTI1A, DNAJC6, CSNK1G1, FZD6, TEC, CLSTN1, PARP9, MRAP, MSRB2, TBC1D15, RHOBTB1, DRC10, RSL1D1, SLC24A1, CEP19, TMCC3, RNF207, GTF2IRD2B, GPR132, UACA, RNF216, CCSER2, DRAM1, GYS1, TBCK, RETREG3, TAF7, ZCCHC9, OXR1, KCNAB2, TMEM242, PIP4K2A, RAI14, TENT4B, KCTD17, AARD, SP4, ARHGEF26, COMT, BRD9, SHH, RPAP2, POLR3A, SLC25A53, VGF, RXRB, SUSD1, FLOT2, ERBIN, SPAG1, HYCC2, DLK2, S1PR5, NLRP3, BIN3, HIPK3, AP2B1, RELA, SCNM1, PABPC1L, SLX4IP, PNPLA6, PPP4R3B, PERM1, DNAJC11, GLYCTK, PTH1R, MECOM, DTNBP1, LPP, TECR, DIP2C, DNM1, CTRL, PES1, FBXL20, ERMAP, RMC1, PHC3, MRPL51, ODAD1, ANXA2R, SPC24, INPP1, STEAP1B, RAD9A, LEMD3, SIX2, HSPA4L, ZNF343, NOTCH4, TAF1, CLIC6, GPS1, ZNF227, DHX38, RNF135, ITIH4, SLC1A4, TOGARAM2, SLAIN1, PSRC1, CDK6, JMJD1C, FASTK, NXPH4, PCDHGA8, ZNRF2, ZNF787, MFSD8, SECTM1, EEA1, SOCS7, QTRT2, SLC5A2, SCRN2, OSGEPL1, SMAGP, HASPIN, ATL1, CASKIN1, GLIS3, MAPKAPK2, RIMBP3B, TMOD1, RSBN1L, HROB, TMEM178A, TTLL3, TBC1D2B, MTBP, SRP72, CDK17, VPS35L, SLTM, POMZP3, RNF149, ZNF266, STC1, MRPS18B, SNX17, ZNF83, ZSCAN16, HYAL3, GDPD5, B9D2, GID4, NKX3-1, IL1R1, CREM, VPS26C, EPAS1, AFG3L2, IFT57, MSANTD3-TMEFF1, EFNA4, SLC39A11, MTMR1, MSANTD1, MRPS12, STUB1, THSD1, NR2F6, RMND5B, ZNF160, HDAC7, BACH2, SLC41A1, TMEM115, HEMK1, ZNF615, MAGEF1, HTT, C1R, CYTH4, DRC3, SYNC, GORASP1, SLC9D1, KIAA0319L, MAD1L1, TAPBPL, BCKDK, ZBTB6, CTDNEP1, TBP, SART3, GBP3, ORC2, ZNF674, TPCN2, ADPGK, TSPOAP1, ZNF778, LNX2, CNP, PDE4DIP, ZNRD2, SPRED1, DPAGT1, USP30, ANKRA2, HERC1, PPM1H, LMF1, DMXL1, NR1H3, FYN, TADA2A, FKBP9, OCEL1, MRPL32, ATRX, SP100, G6PC3, CHMP1A, NAA25, CAPN10, ZNF473, MEGF6, SIRPB1, RASL11A, SNX11, PIGQ, SIRT4, TGIF1, SUSD6, PPM1G, ADGRA2, PIP4K2C, LMF2, PPOX, CNOT2, KRT80, PSMG3, PKNOX2, FANCM, GRAMD4, IRAK4, DDX59, NMU, EXOSC7, NPAS2, SHLD1, ANK2, GPATCH4, KCTD21, TM7SF3, HIRIP3, SLC17A9, ZNF566, RAB17, ARL17A, HK2, SAT2, GUK1, SNTB2, CCDC86, MRPS2, ZNF485, INPP5K, PRICKLE1, LRP10, GLI4, LRBA, CEP126, RECQL4, RFC1, ZNF184, INTS9, PPIF, KAT7, ZDHHC11, ZNF362, ZEB2, PRNP, ADORA2B, ZNF23, LRRC8C, BRWD3, RGS14, SLC35D4, GHDC, C19orf18, DTL, CENPS, ARL6IP5, UBALD2, ZKSCAN2, CCDC157, POLG, PABPC4L, USP9X, NCOA5, PPP1R15A, FOXD2, ABHD17A, L1CAM, MORC3, TAOK1, TIPE3, RBM4, DOP1A, TBC1D14, SAMD9, HMGN4, TUBGCP2, SGMS2, DAB2, KDM5B, PHB1, MAPK11, PUDP, QPCTL, FHIP2B, HM13, DENND2A, CRMP1, LIN52, ZFP1, REPIN1, RASA1, COIL, POU2F1, LRRFIP1, ZNF784, LPIN3, TBCCD1, HERPUD1, PLAG1, WDFY3, LDOC1, ZNF391, CHTOP, SLC2A3, HOXB9, TOM1, MAP3K8, RBMX2, CKAP5, RELT, BOD1, RPS6KA3, CDK2AP2, PITPNC1, MOCOS, TRIM3, AFG2A, STAC, STARD13, JUND, NAGPA, SH2D4A, GJB3, ATG13, LMO7, DERL2, NUMA1, RAC3, PHF5A, ZNF10, KLHL5, RHOG, TMEM213, FOSB, SDK1, VDR, STX6, MAP6D1, CLPP, RIC1, RTN2, PLXDC2, NECAP2, XIAP, SLC31A2, KLHL15, PIGO, ICAM3, PLEKHH1, PCNP, HNRNPLL, NSL1, GIT1, ASPH, FASTKD1, RAET1G, GRIPAP1, RGS2, NPIPB3, ZBTB12, SYN1, BCOR, DNASE2, POLD4, PYGO2, POP4, SPATA13, B3GLCT, FASTKD3, SBNO2, SLC39A6, ZNF225, GIT2, KCNQ4, HNRNPDL, LHFPL6, LCMT2, MBLAC2, ZNF747, MED6, TAB3, ZBTB24, TET2, ZNF432, MAPKBP1, MAGED4, PDZD7, ZNF268, FAM120C, KLF12, ZNF641, MRPL27, CYLD, MKKS, LRCH1, DHX36, RABEP1, PCDHB4, GTSE1, SIPA1L1, C6orf62, ZNF213, PCDHGA1, FRMD5, VPS13B, MDN1, ZNF12, CD68, ZNF510, CDT1, CEP55, RSPH3, ADCY7, EXD2, HSD11B1L, ZFP82, SRGAP2C, TMEM150C, RPA1, ARMCX1, TIGD6, MORC4, ENOX2, TCERG1, ZNF230, TPM2, PIGBOS1, ARHGEF10L, ETF1, PODXL2, DESI1, TMEM259, SLC12A2, PARD6G, SPATA6L, CBARP, PHTF1, C2CD2, CAPN2, WDR54, PPP4R2, ROBO4, ZC3H11A, MCM9, ADAMTS9, USF3, MAFB, ANKZF1, TXNDC12, CYP1A1, RCOR3, IL20RB, MTIF3, DNAJC5, ARMCX6, NEXN, CAMK4, PELI3, DOK1, HERC6, NF1, ZNF250, RNPEPL1, PRORP, GNAO1, FOXO4, MAP1B, POM121, NANOS1, C5orf22, CHRNA10, DYRK4, ANG, TIGD2, PPP1R35, STK25, SZRD1, SYDE1, MAPK1IP1L, GDF5, PER1, GPATCH2, PDS5A, MRPS25, STING1, HIRA, PDE11A, KTN1, GTF2IRD2, DAP3, LIPT2, DCAF1, LYSMD4, ZNF93, ZNF585B, ABCF3, SLC27A3, NGRN, LRRC75A, ENTPD6, PIK3R1, PDE10A, DYNC1H1, CLHC1, RTL8C, COA1, GALNS, PLXNB1, HNRNPM, RTF1, NFIA, TRMT6, ZNF395, PDLIM5, DYNC2I1, ATRNL1, RANBP6, COX10, STC2, CEBPG, RPS24, SERPINB6, ZNF740, IFITM10, LUZP1, ANKFN1, BRD2, NDUFS6, CCDC77, DCTN4, GET4, TFPI, WRN, GPR135, EPHB4, C8orf74, ZXDB, RPS6KA1, BRCA2, RABGEF1, RAB32, FAAP20, CEPT1, XKR9, AKAP8L, HS3ST3B1, SLC16A13, FAM32A, USP4, ATG4D, GTF2E2, POLR1G, PDPK1, SLC35D2, RANBP2, CCDC43, GPRASP3, DDIT3, HCFC1R1, SPATA20, CNOT6, XBP1, PPP2R2C, KRABD2, RAB29, COQ8A, EFTUD2, TRIR, GRIK4, CFLAR, ABHD17B, SYNE3, KCNC3, POLR1E, PACSIN2, PHF2, CNBD2, S1PR2, DDX11, ZNF619, ZNF544, UTP15, TRIM6-TRIM34, PDS5B, TEX30, EIF2AK3, GAREM1, SAP30L, CCDC200, CHIC1, TTYH3, SRR, BLOC1S4, ARAP3, CDK2AP1, LMCD1, ZFP69B, FAM110B, BIVM, GOLM1, MAPK14, MED10, NT5C2, ZGLP1, CLCN6, ITGB2, RADIL, ZNF26, DUSP16, TRMT44, PIAS1, GNAQ, PRR4, POLR1D, MAP3K5, PCNA, KLHL29, SNTB1, ABHD2, ARPC4, RFTN1, EEF1AKMT4, SHCBP1, SHISA4, TRAF7, THSD4, ZNF251, SDF4, MBLAC1, CSF2, ZCCHC17, RAB36, CPEB2, FAM78B, EGLN1, ARSA, C9orf152, PLXNB3, CDC27, ZNF169, AMIGO1, CCDC134, ATN1, FRK, NASP, POLE, GEMIN5, MRPL10, ABHD11, DBNDD1, RAB3GAP1, SMC1B, LARP4, SFMBT1, C21orf58, MAPK13, DDX54, CCDC88B, COL27A1, MRPL28, GTF3C1, FAN1, UPRT, PRAF2, MANSC4, YWHAZ, CRAT, SMUG1, TPST2, MORN4, GPR17, RBM19, NAXD, ZNF570, R3HDM1, ACBD6, PTCH1, SMYD4, FSCN2, B4GALT6, CEP120, ADAMTSL1, PTGR2, SPRN, SLC25A38, DAP, RILPL2, F2RL3, PTPN9, ZNF688, C9orf85, TOMM20L, LBX2, PANK1, TMSB15B, CLDN6, DNASE1L2, PTPN13, PGAP3, HDGF, TRIML2, NDUFAF1, PALB2, DELE1, MFSD2A, THRA, SPDEF, LRP8, PRRC1, PRKCA, CDK2, KLHDC10, CLMB, DUSP6, NPRL3, UBE2D4, QSER1, TBC1D12, ZNF419, PRR16, DNAJB5, TAF15, DDX19B, YIPF2, CPA5, LIPH, MRPL58, VPS13D, G3BP1, CPLANE1, ISOC2, ABHD12, NFATC2IP, FEM1A, ZNF749, TSEN2, PTPRR, ABCA2, OXSM, BMERB1, NOTCH2, P2RY6, GORASP2, MEF2A, NCOA4, FOXP4, SRRM1, SNUPN, NIPAL3, CFAP210, FAM111A, VPS41, DHRS3, PGM3, MARCHF2, COQ8B, DNAJB12, NDUFAF8, LIPG, ARID3B, LRRC8B, SLC25A19, CBL, ZFHX4, SLC35G2, ZNF487, RNF208, GOSR2, TARDBP, MCM3, TST, PIGL, RAVER1, PCDHGA2, MOGS, HFE, DOHH, FDXACB1, ZNF514, CLDN2, ADRB1, LAMB1, ACSL5, LANCL2, RNF220, THBS1, CNOT8, RHNO1, UBQLN4, ACSM4, SHARPIN, ARHGEF11, GNA15, ILRUN, ENTPD3, PLEKHM3, GRPEL1, TNIK, ETS1, C14orf119, WDR44, FAM120B, OSBPL3, EIF2B1, WASF2, ZSCAN30, SDC3, SMIM7, PICK1, MVB12B, PLXNA4, NEIL1, NPIPB15, PHOSPHO2, DENND1A, ZNF430, ZNF182, FAXC, CYB5R4, SDCCAG8, ZNF418, NDUFV3, FSTL3, ACAD8, OGA, AGPAT2, ADD1, RHBDF1, CYP2S1, BAZ2A, MACO1, CSKMT, ZNF561, RDH13, DISP2, SH3RF3, TP53TG5, TMC8, DNASE1, RCAN1, CLIP4, UBP1, BORCS5, GNG7, PLCH2, TAOK2, MADD, SURF6, PPP1R10, ZNF565, GPR35, EIF4EBP1, TANC1, MAN2C1, TACSTD2, PPIE, MTF2, TRIP11, ARF6, SLC39A10, APOBEC3B, KIF1B, ALG9, INPP5A, EXO5, SLC35F3, FBXO27, RB1CC1, SP2, NMNAT2, TTC23, ADM2, NTHL1, SLC44A2, ZNF555, H1-0, RRP15, RGL3, LOXL2, CRACD, PAFAH1B2, ACSF3, BRMS1, ZYX, SLC71A2, GPR75, STARD3, TMEM129, ACP6, ZRANB1, PPARG, DUSP10, STARD8, CLASP1, TMEM222, CDC16, SF3B3, SPTLC1, UMAD1, PLAA, POLDIP3, TCTN3, DGLUCY, ADAM17, LPAR5, TREH, SYNJ2BP-COX16, LRPAP1, ZNF664, ZNF678, ZNF136, PPCDC, GOLGB1, THEM4, SERPIND1, VLDLR, MSRB3, ASB1, TYK2, FAM120AOS, DNAJA3, ZBTB14, ITGB1, RICTOR, BCAN, PPP2R3A, CCDC88A, RIC8A, NVL, NR4A2, ZNF613, CFAP251, RFC2, NAT10, CORO6, ZC3H11B, ZNF132, DAXX, PRKAG2, TRIM68, AR, ISOC1, TRABD2A, EIF3L, ACADS, SLC35A2, ZNF790, CARS1, IDI1, ERH, VIPAS39, BORCS8, ALG1, CDPF1, ABHD4, ZNF175, SLC4A11, CENPV, PLXND1, EDEM2, ARMCX5, GNL3, LOXL4, PALS1, PML, GMIP, ATG101, RCC1, CIB1, PADI1, SMARCAL1, PRR14, TTC31, ZBTB37, C10orf88, AQR, ADORA2A, ZNF658, NPEPL1, MTERF1, MICAL2, MAST1, VPS53, WDR88, UIMC1, POLR2A, IFNGR2, TTF1, NCK2, DDX17, ZNF468, STAT2, KCTD20, KIF24, CTDSPL, MMAA, AVL9, NPAS3, XAF1, HERC2, E2F1, NTNG2, PSMD5, EIF4G1, ZNF79, FGFBP1, INTS11, C1QTNF1, AP2A2, ZNF652, CNTROB, NSDHL, LYAR, SLC8B1, AFF3, JPT2, DDX19A, PELP1, SETD7, TRAPPC1, EDNRA, CCNQ, TMEM131L, NFE2L3, THAP8, ZNF528, SLC40A1, CXCR5, RAD51B, SNX21, P3H1, TRAPPC9, NUDT19, AURKA, GBA2, NCKIPSD, ATP6V1C1, ZFP91, CDCA2, ZFP30, CIAO1, GTF2E1, YOD1, BHLHE41, MRRF, ZNF322, MYNN, CCDC146, HNRNPA0, TMEM140, DHX58, VPS45, ZNF449, ATG2B, CEP192, RBBP5, EEF1AKMT4-ECE2, TRIM39, NHSL1, POMT2, FUT1, DIPK2A, MAP3K13, POC1B-GALNT4, ZNF410, RRP36, NYAP2, C3orf62, TRAPPC10, TARS2, NOMO1, ZNF248, HDAC4, MORN1, CTIF, KIF15, ADIPOR2, SPIN2B, GAS6, RFT1, TNFRSF11A, NBPF8, TM9SF1, EPCAM, NHERF1, MYORG, MLLT3, SLCO4A1, ZNF701, SRPK2, GPR176, TCAF1, FAM81A, ATF1, ITGB5, SPIRE1, LIMK2, SLC12A6, NBPF10, MANEAL, BBS12, GRAMD2B, TJP1, PLCL2, NME3, CAPRIN2, SHTN1, EFNB1, PLEKHH2, ZNF614, NOP14, CMTM3, AKAP9, DYRK1B, SUV39H1, NBPF3, ZNF2, DBT, FGFRL1, CATSPERG, MUC1, DDA1, BIRC3, TYW2, C3orf18, SPTLC2, DNPEP, ZNF155, ME3, ITGA6, PAK2, EEF2K, CUL2, SCART1, RNF34, LARP1, RBM18, ZNF224, NPAT, LEO1, SUPV3L1, TMCC2, PLEK2, TSEN15, ZNF451, ATP5PF, TSLIG1, STK39, TUBB, MDK, CTR9, RIPOR3, DNAJB1, ZFP37, PNKD, EPHA2, PCYOX1L, DROSHA, ARMCX2, ARMC9, SPIRE2, RCC1L, PCNX4, TMEM42, TANGO6, DENND4C, CLIC1, TROAP, FLVCR1, NFAT5, PCGF3, ZNF484, PANK3, GRIN1, CLTC, DEPDC5, NPIPB12, CFAP410, YTHDC1, NIF3L1, POLR2E, TEAD1, DEF8, CSNK2A1, CASP9, ZNF284, ZNF624, MED19, ZNF7, SIKE1, POLA2, CFAP119, PTP4A1, CCDC6, FNDC3A, RBM12B, FCGBP, ESF1, PNMA2, UBE2A, OFD1, RBM6, MCC, SLC2A8, GCOM1, UBXN7, TBC1D22A, UTP25, FNIP1, ATG9A, NSUN3, CASP7, TXNDC15, NLRP2, HOXD3, PIN4, KLHL4, MARCHF8, UBE2J1, USP34, TULP4, ACAD9, RAPGEF3, ULBP3, TBXAS1, MAD2L2, HPS3, ZNF346, VASP, BBS5, SERF2, MAPKAPK5, FBRSL1, PODXL, RIMKLA, TRIM73, VOPP1, HS1BP3, TDP2, GALNT7, ALDH3A2, TCP11L2, SEMA4F, DYNLL1, APH1B, AKAP6, ERCC4, ZFP14, TPX2, ALOX12, RBM47, GALNT10, AMPD3
Column: EMBR-24-e55506-s002.xlsx-Gene_list_of_MeRIP_and_RNA_Seq-NTC_Unique_m6A_peak_occupied_genes_1961
Caption: See also Fig EV3, Datasets EV1 and **EV2**  Dataset EV2  Click here for additional data file

Genes (639): YAE1, H3C12, AKAP8, ATP2C2, VDR, XRCC6, NOP14, LRIG3, SPNS2, NAV3, SLIRP, AURKB, FOXQ1, GDPD5, ATP6V0D2, PTGES, ABLIM1, SLC46A1, FRAS1, ARHGEF28, NCAPH, MIX23, BRIP1, DDX55, MPP1, C9orf40, NLE1, TMEM154, STS, CHAF1A, C3orf52, RAD1, EIF3M, CACYBP, SH3RF1, SLC22A15, MEA1, ACP7, HIGD1A, MTUS1, RAB11FIP1, PKIB, FANCC, RTN4R, PSMC2, AJUBA, NEXN, COPS9, MRPL52, S1PR3, CHFR, MAPRE1, INSYN2B, PNPLA3, ATP5MC1, SDHAF3, S100A2, LPL, ERICH1, CCDC88B, HKDC1, TUFT1, HSPB8, SQLE, ORAI1, HYAL4, LDHB, ATAD2, ALDH1B1, BAG2, ST6GALNAC5, MRPL51, NUP155, MKNK1, DNMT3B, TGM2, GK, CMSS1, AKT1S1, BCAS2, DRG1, USB1, FSTL3, SLC25A30, SERINC2, SAFB2, HMGCS1, HECW1, AURKA, SACK1D, DOCK10, RASGRP3, NUDT15, ATIC, CGN, SPSB2, BLTP3B, RUMY2, CASZ1, APRT, LRP8, MGAT5, ISM1, EXT1, PAPSS2, USP10, DGKH, MMP15, ICAM2, ZNF665, CCT2, NT5C3A, MRPS15, RPL22L1, SP140, ZNF207, COPS3, PCSK7, FBXO5, VRK1, SNRNP25, NR2C2AP, BRIX1, CDA, DLC1, GRIK4, NDUFAF4, LRRC61, BRCA1, SRSF4, TYMS, GRK3, FHIP1A, H4C8, ENTR1, CYTH3, ANKRD33B, PHB1, SLC5A6, HAUS3, MRPL44, SAFB, CENPL, PPA1, RCC1, SH3BP5, KANK1, C1orf174, RPP25, WDR62, DHCR24, PRADC1, TRNP1, OLA1, POC1A, PLCB4, FAM81A, SASH1, LACTB, SLC7A6, MERTK, KRT81, FARS2, TEAD4, TMEM191C, MRPS23, DNMT1, HSPA14, ACTR3C, SCD, PARD6B, SLC29A2, ACTN1, H3C13, P3H2, PRICKLE1, BCL2, ZNF587, TLCD1, OTUD3, TNFSF15, SYDE2, STX4, PMM2, TBC1D30, DPH5, MFHAS1, MRPL14, PSMB2, DNER, RPS6KL1, CEP250, ERCC6L, LYSMD2, SMG8, EXOG, CYRIA, DCTPP1, SNRNP70, TMEM38B, MSX2, SS18L2, RFWD3, SIRT7, ZWILCH, EVI2A, SEMA3D, CIP2A, CLMP, NAXE, COA3, H2BC3, NCAPH2, SYNPO, OSGIN1, MPDU1, VAV1, ST6GALNAC4, RABEPK, AMOTL2, CLTCL1, RGMA, SNRPC, CENPW, SERPINB2, LCP1, TIMM10, MRPL24, POLE4, MVK, ADISSP, RNASEH2A, FASN, SP110, EIF4A3, H2AC11, MRPL58, SEMA3E, SLPI, CGAS, RNF168, LGMN, ENTPD7, SLC16A6, CTSW, CDK9, CTNNAL1, IGFBPL1, ZNF114, TMEM18, COL16A1, DIMT1, TWNK, GPR156, EEPD1, AKR1C1, AEN, SH2D3A, CISD1, NXT1, COA7, UBE2N, INSIG1, CHKA, RNF144B, CARD11, HGH1, SNX8, ADAMTS16, ACSL1, RPF1, RSAD2, PPIE, RPS16, CDH4, FLNC, SYTL2, TRIP6, FAT3, PFKFB2, DMKN, NUDCD1, MRPL47, ARNT2, DHCR7, PAXIP1, PSG1, COBLL1, DEK, COX19, VSIR, CDS1, PNKP, SPP1, NOPCHAP1, TRIM6, PSG7, ESR2, PKNOX2, MRPL18, DIO2, STARD4, GLP2R, LRPPRC, UBE2S, UQCR10, MTSS2, APEX2, TM4SF19, NME2, LETM1, KCNQ3, ENOPH1, VAC14, RELL2, CRYBG2, MSRB3, EPS15L1, TK1, FADS2, TRIP13, GDF15, FAM222A, CARMIL1, PPIF, TMC8, CDK11B, DTYMK, TENT5B, TANC1, CD22, FBLN1, DGKE, FLG, MRPL34, LRRC8D, EBPL, GLRX2, KIAA1755, SOCS2, MPP3, OIP5, DCAF4, USP31, F3, TBC1D2, MCOLN2, TFCP2L1, SLCO3A1, LDLR, FERRY3, STX3, PIK3AP1, SLBP, NPM3, TIMM50, ANKRD1, ASB1, GPN1, PGCKA1, CYC1, LLGL2, RPL6, C12orf75, FBXW10, CDT1, AVPI1, COX5A, CDCA8, EPDR1, HSPA8, C20orf144, OGDH, TLE1, TXN, ILF2, DHFR, ACSL3, TFAP4, MITF, SFPQ, METRN, PSMD13, GFOD1, DKK3, USP1, SEL1L3, GOT1, RBFA, ALPP, TRIM61, TRIAP1, WDR4, EIF2B3, NR1I3, FBXO45, OGFRL1, DAW1, LIPH, SQSTM1, DHX38, H2AC13, YARS2, LTO1, MATN2, ALS2CL, LSS, AIF1L, NSUN2, AP2S1, DPM2, CYCS, APBB1IP, LYRM2, POLE, MAPK13, DSCC1, PDE9A, PLB1, ITGB1BP1, CREM, ALCAM, CALCR, PLLP, MRPL11, CPA4, TMEM70, CCDC85B, SLC43A3, ADARB1, HAUS1, CST6, ASNSD1, MTRR, SLC25A5, DYNLL2, FASTKD2, GMNN, LIN52, NCAPG2, TXK, BMP2K, IL24, ANXA3, SART1, DUSP23, RAN, HMOX1, PSG4, SLC25A28, NRGN, CCT3, CHST10, EPHB2, CDC20, CCNE1, EML5, SCARB1, POLE3, TMEM156, H2AC12, NOS1AP, MAP3K14, MKKS, ABCE1, ABRACL, OAF, CCDC136, CCDC3, LPIN1, DENND2C, DHX37, SLCO4C1, UBE2G2, RANBP1, FADS3, CARS2, ORC5, ADAMTS12, SETD6, YBX1, HOXB9, MND1, MISP, TUSC1, RAB32, GATB, TIMM8B, NABP2, CTPS1, RRBP1, ILDR2, RCAN1, COQ3, ZNF37A, ADPRHL1, ADK, SH2D5, LPAR2, MRPL35, DAPK2, RAD51AP1, ZNF778, INHBB, MVD, KCP, ODC1, RRM1, EIF6, H2AC14, NBPF9, PLD6, AKR1C2, SPDL1, RFC3, CENPU, PSMC1, PHF5A, STRIP2, COA6, TMEM184A, DDIAS, TMC6, BATF3, ZW10, PLEKHA7, DBF4, MEAK7, CDK5RAP1, NOP2, CRISPLD2, SEC14L1, ACIN1, EMG1, LSM4, KLHDC4, FBP1, ZBTB43, SLC66A1, IGDCC4, PCSK9, TRIM35, ETS2, SEMA7A, NABP1, SFXN2, DNA2, COTL1, CEP15, LATS2, PITPNM3, PSMB6, CFAP20, RBPMS, PTX3, MGLL, ABCG2, PINK1, SLC39A11, SLAMF7, PRIM1, GLO1, FGFBP3, SLC1A7, INKA2, MB21D2, NEDD4L, CCN1, RPL35, MSTO1, NOL6, HSD17B10, FAM169A, FANCA, PSMD14, AURKAIP1, CEMIP2, CCNB1IP1, CENPN, NGDN, NIFK, DYSF, NPM1, PNO1, CCT4, POR, SSNA1, P2RX5, C1QBP, DDN, MAL2, GOSR2, TCHP, LBP, SPR, PPARGC1B, PSMD8, TFRC, DCAF13, NRCAM, RUVBL2, FRMD4A, NCAPG, HDAC9, TOMM22, NME1, WWC1, MRPS14, EVI2B, RIMS2, CSE1L, TIMM23B, NUP88, NQO1, TEX30, FH, SLC25A38, GMPPB, HAUS2, POP1, MTFR2, RPL26L1, MFSD2A, SLC1A3, HAT1, SNX22, NPC1, PSMA4, JPH1, PISD, PUS1, PRELID1, LRR1, SLC25A44, AACS, MELK, SLC39A8, DIAPH3, LACTB2
Column: EMBR-24-e55506-s002.xlsx-Gene_list_of_MeRIP_and_RNA_Seq-Upregulated_genes_RNA_seq_p_0_05
Caption: See also Fig EV3, Datasets EV1 and **EV2**  Dataset EV2  Click here for additional data file

Genes (628): ORC2, CEP120, CCNI, CHD2, ARL6IP5, RNF11, ID1, JUN, BBC3, MEX3D, ZNF136, PGK1, DOCK7, SLC17A5, NDRG1, B2M, TSLIG3C, LDAF1, SAMD9, RB1CC1, PAQR8, CYP3A5, DENND4A, RNF128, CTNNA1, COL18A1, APPBP2, APOBEC3G, FAM3C, MCL1, LYST, LCA5, UBE2E3, TGFBI, CTBS, ATG14, GADD45A, ELAPOR2, ANKRA2, B4GAT1, SNX9, KLF10, NBR1, FLOT2, ARRDC3, WDR11, IL13RA1, SERPINB1, CYTH4, JMJD1C, TMEM63A, KATNAL1, BTC, BSG, SGPL1, SLC47A1, TCN1, ADD3, ZFP14, GRK2, SNED1, UCKL1, ATG16L2, PHACTR2, DNAH5, DHX40, SLC9A8, HIBADH, PGLS, NNMT, PLXNB1, CNOT8, ANKRD37, MYO9A, CCN4, CYP27A1, ST8SIA1, SMIM14, CD55, PHF3, LZTFL1, ABCC3, APCDD1L, APOLD1, EPN2, NTPCR, EDNRA, ATP7A, CD47, PCMTD1, RBCK1, EREG, SLC9A7, MYO5C, MEF2C, TSPAN31, TNFRSF10D, CELSR1, ST6GALNAC2, LYPLA2, BBS10, FAM43A, KLHL24, EFR3A, IER5L, RSBN1, KLHL3, SLC14A1, PNRC1, ADAM8, BCAR3, RAB31, MALL, PCYOX1L, ANO6, RBM12, CCDC71L, CEP350, PHIP, DCAF16, ZNF484, PACSIN2, RLF, SSPN, SSBP2, TENT2, CARD19, SHC2, PIGV, SLC35F5, PFKFB4, ETFB, ING4, CXCL8, CST4, TMEM248, PAPOLG, SEC24B, CFH, MAMDC2, MXD3, PDLIM1, SCAMP1, IQGAP3, XKRX, MACROD1, ATP11B, NR3C1, PCDHB7, SH3TC2, MVB12A, PECAM1, FAM162A, F2R, ALDOA, NPAT, DPYD, VIM, FBXW11, MLLT3, GLDN, PARP3, EDIL3, PLOD1, UHRF2, ESYT2, PSD3, ARHGEF10L, SUMF2, SH3BP2, TRIB2, LANCL3, DYNLT3, ICAM1, RNF141, OAS2, P4HA1, NFE2L3, CA12, ZNF148, BIRC2, ANTXR2, SERINC3, ATG12, ODF2, TFDP2, ETV1, MNMIP1, SECISBP2L, NAB2, ZFTA, CTSB, ANKRD9, ZNF581, C1orf21, CPQ, QPCT, BTG1, BBX, FNDC3B, INPP5F, BACH1, SPSB1, TIAM1, FAH, DUSP6, NFIL3, UBXN6, ZNF615, ZNF573, ZNF654, SPINT1, SARAF, SELENOM, TXNIP, LMBRD1, ITGA10, TMEM106B, CST1, KLHL28, ANKH, LAMA5, TMED4, ST8SIA4, FRYL, CPE, PAM, SERPINE2, ENPP1, PPM1A, TIMP3, CAST, MEF2A, ABCA13, DNAH1, XIAP, ERGIC3, CYFIP1, GBP2, GOLM2, MEX3C, ATP6AP2, DOCK2, AHR, RNF182, ZNF619, FBXO36, GANAB, FAM89B, RBMS1, MCRIP1, VPS37D, ZKSCAN3, RO60, CMKLR1, SLC5A3, TRIM63, HLA-DRB5, PURA, NDNF, CST3, MAPK8IP3, IRF2BP2, PCDHB8, CEP89, CHD9, CREBRF, FLVCR2, RBPJ, SATB1, CAPN2, ARRDC2, TRAPPC11, RGCC, STMN3, L3MBTL3, LEPR, STEAP2, DUSP4, NME3, SIX1, NOX5, YPEL5, POC1B, ZNF25, LIX1L, TMEM59, IGIP, PITPNC1, AIM2, KAZALD1, PSME1, TFEB, CLIC4, INTU, CHIC1, CRYL1, RNF130, ANKRD22, NCMAP, STAP2, GALNT5, MXI1, NRP1, CA9, ACAP2, C6orf89, LNPEP, MAP3K1, ESYT1, IPMK, VWA1, HP1BP3, SVIL, SLC30A10, SLC38A2, ALDH6A1, CAMK2D, WWTR1, ACP6, REEP3, PBRM1, BDH2, ZNF260, FN1, CUEDC2, RNF145, RB1, CD164, SERPINA1, SLC44A5, CD74, MAGI3, H6PD, KCNN4, ITM2B, AASDH, ALDH1A3, TK2, DMXL1, KBTBD3, ZNF510, FCGRT, ITFG1, TRPT1, ANKRD27, SGSM2, SERTAD3, SH3BGRL, CCNL1, ETV4, PRDM8, ZFAND5, ACOX1, ARL8A, TRIOBP, CCNG2, SPOCK3, PHYHD1, EPHB6, TMEM167B, TMEM187, ZSWIM3, C5orf15, SP1, PIM1, ANKRD65, RAB2B, TRIM32, GAS7, SEC31A, TEAD2, EMP1, ZYG11B, DDX6, DLG3, AAAS, NAMPT, PPFIA4, ADGRA3, LMNA, RALGDS, RCCD1, APAF1, CLCN3, SOX4, CTPS2, RORB, SHISA3, IRF6, ACADS, TMEM158, LTBP1, ULK1, ITGA1, IFNGR1, IVNS1ABP, PCDHB10, PTAR1, TFF1, ITGA6, CD96, KLRC3, CRYBG1, STX12, TMBIM4, ZNF555, CSPG4, MARCKS, ZNF627, GPR68, CXXC5, ALDH3A2, LIFR, IKZF2, MAGED2, ZMYM4, TAOK1, ITGAV, SAMTOR, HTRA1, CRAT, KLRC2, SMAD5, RETREG2, GPRC5C, SLC2A12, PRKD3, PYROXD2, KIFAP3, NLGN1, CYBRD1, F8, PROS1, KCTD12, MFAP2, SEMA6B, SPRY2, FKBP8, IFITM1, XRN1, ECHS1, FKBP9, AIG1, APOC1, TNFAIP2, ANGPT1, CDC42BPA, TIPE1, RIOK3, FBXL4, SNTA1, PLAG1, ZNF181, LOXL4, SLC25A36, S100A16, SERPINA5, BRWD3, OSCP1, SUMF1, BNIP3, SPRED1, PDK4, SIX4, PLAAT4, TOGARAM1, IL10, GABARAPL1, ZNF281, CYBA, LIPT1, ZNF250, ZCCHC24, RGS2, ABCG1, CRIP2, TFPI, LOX, ZNF658, CPVL, WHRN, CAB39, ARL4C, ADAM15, PDLIM4, RTP4, C19orf33, THBS3, RASA1, SLC4A7, UBE2Q2, FKBP7, PTGFR, ATL3, ARMCX2, EEF1AKMT3, CDK19, NAB1, IFT43, APH1B, AREG, DRP2, KPTN, ID4, TSC22D3, PJA2, TBXAS1, FHL1, HMGCL, WEE1, CARHSP1, GBE1, TP63, AHRR, NR1H2, TRIM4, KLF9, SLITRK6, SEMA4B, TPRG1, GSN, ASPM, ZNF548, METTL26, EGLN1, IRF2, NIBAN2, NEURL1B, HAS2, RAPGEF6, CYP19A1, LYPD6B, DCTN4, TNIP1, ZNF248, GRAMD1C, SPRY1, CEBPD, ATM, WDR54, SPINT2, ITPRIPL2, TLE5, DALRD3, TMEM163, DAZAP2, CLDND1, ZNF133, ZBTB41, RHOBTB3, ZFP90, IFITM3, PKD2, MORC4, ARCN1, FOS, ASPH, UBALD2, GGCX, TSC22D1, C6orf62, PTEN, CAVIN2, ZNF701, EPHB4, KLHDC2, ALDH16A1, ALDH3A1, PLEKHB1, TCP11L2, SLC66A3, ZC3H11B, TCF12, BTN3A2, CCL28, WDR47, BRWD1, PRDX6, BNIP3L, SELENOW, HOOK3, CCNT1, FCHO2, PYGB, ZBTB40, ARPC1A, ERGIC1, DHFR2, STK38L, TGFBR2, ARL5B, SAT1, SOS2, SLC2A3, TLN1, BTN2A2, TMEM132A, TGIF1, PEX1, CD59, LRRK2, GNG2, ALG10B, C5orf24, TCIRG1, CNPPD1, TCTN1, ETNK1, TSPYL5, ZNF225, RGS3, DPY19L1, VIRMA, PKIA, AQP1, SUN2, PEX11A, CTSF, PXMP4, CDIPT, RBMS3, OSMR, APOBEC3C, FAM20C, RRAS, USP8, SMIM19
Column: EMBR-24-e55506-s002.xlsx-Gene_list_of_MeRIP_and_RNA_Seq-Downregulated_genes_RNA_seq_p_0_05
Caption: See also Fig EV3, Datasets EV1 and **EV2**  Dataset EV2  Click here for additional data file

Genes (54): MFSD2A, LIPH, MAPK13, ST6GALNAC4, SLC39A11, LIN52, PHB1, ASB1, PHF5A, RCC1, PRADC1, NCAPH2, AURKA, DHX38, POLE, STX3, TMC8, CREM, HECW1, PISD, VDR, PKNOX2, ZNF778, NOS1AP, LRIG3, FAM81A, TANC1, GOSR2, PPIE, NOP14, PPIF, LRP8, TEX30, GRIK4, HOXB9, PRICKLE1, FSTL3, JPH1, SLC25A38, RAB32, RPS6KL1, MRPL58, MKKS, POLE3, RCAN1, CCDC88B, CDCA8, MRPL51, EXT1, MSRB3, GDPD5, NEXN, CDT1, SH2D3A
Column: EMBR-24-e55506-s002.xlsx-Gene_list_of_MeRIP_and_RNA_Seq-NTC_unique_RNA_up
Caption: See also Fig EV3, Datasets EV1 and **EV2**  Dataset EV2  Click here for additional data file

Genes (89): ANKRA2, ZNF248, CEP120, TFEB, BRWD3, ZNF225, FNDC3B, MARCKS, SAMD9, CNOT8, ZFP14, CAPN2, TCP11L2, ZNF136, RB1CC1, HAS2, WDR47, PACSIN2, LOXL4, UBALD2, DMXL1, CUEDC2, MORC4, APH1B, ZC3H11B, RTP4, ARL6IP5, SLC9A7, ABCG1, ALDH3A2, TAOK1, FBXL4, PITPNC1, PCYOX1L, TGIF1, DCTN4, ZNF658, PLXNB1, MEF2A, ZNF701, BNIP3, IL13RA1, EGLN1, MLLT3, CYTH4, WHRN, SLC2A3, FKBP9, ARHGEF10L, GNG2, CHIC1, MXD3, NFE2L3, RGS2, CRAT, ZNF615, EDNRA, JMJD1C, TFPI, ZNF555, FLOT2, DALRD3, ITGA6, NME3, ARMCX2, BBX, RASA1, NPAT, XIAP, PYROXD2, TBXAS1, PLAG1, LYST, DLG3, ZNF250, AASDH, ACP6, EPHB4, ZNF619, DUSP6, ORC2, SOS2, ZNF510, SPRED1, ZNF484, ASPH, WDR54, C6orf62, ACADS
Column: EMBR-24-e55506-s002.xlsx-Gene_list_of_MeRIP_and_RNA_Seq-NTC_unique_RNA_Down
Caption: See also Fig EV3, Datasets EV1 and **EV2**  Dataset EV2  Click here for additional data file

Paper: PMC10561361
